Paper: PMC13459011
Source: Rummagene, which extracts columns of genes from supplementary tables. Genes are given as human symbols even where the study used another organism, and not in the table's order.

Column: v1.xml-Table_1-Gene_or_context
Genes (7): CACNA1A, SLC40A1, PIK3CA, RET, SCN8A, STAT1, SCN2A

Column: CPT-9999-0-s001.docx-2-Gene
Genes (8): SLC40A1, CACNA1A, PTPN11, SCN2A, PIK3CA, STAT1, SCN8A, RET
